Gene lists read by software from the paper's tables and supplementary files (Rummagene). Names were converted to human gene symbols, whatever the organism studied; row order is not kept.

Genes (13): AURKB, CCNB1, FOXM1, GAPDH, H1-1, H1-2, H1-3, H1-4, H1-5, IVL, SPINK5, TGM1, TP63
Column: 41419_2024_6905_MOESM1_ESM.docx-2-Gene

Paper: PMC11255229
